Paper: PMC9909404
Gene lists read by software from the paper's tables and supplementary files (Rummagene). Names were converted to human gene symbols, whatever the organism studied; row order is not kept.

Column: Table_2.xlsx-analysis_DMSO_vs_DAC-Unnamed_2
Caption: Click here for additional data file
Genes (343): PAGE2B CDK2AP2 CSGALNACT1 MSTO1 HCAR1 FTCD CHAC1 TSPAN1 TXLNB CDC42EP3 CCBE1 IFI27 CD36 SRM HERC6 LAMA4 OMG MAGEC1 DNER XKRX DIAPH3 IFITM1 ITGB4 AKR1B10 SYNM SMKR1 SDF2L1 COTL1 IL13RA2 HSPA5 CSMD2 BTG2 NPTXR NME1 GPR153 ADAMTS14 ZNF560 TIMP4 ART3 ZNF610 TP53INP1 COL17A1 CTSL APOL1 PAPLN CMPK2 FANK1 SUGCT GDF15 ACER2 AGRN TYROBP NR3C1 H2BC8 STRIP2 CDKN2B EPHX1 RSAD2 EEF1AKMT4 FMR1NB ISG15 GPRC5A CYB561A3 ADAMTS3 PSG6 MAMLD1 IFI30 SYTL1 CLEC3B TPRG1 STK17B TP53I3 LYPD3 APOBEC3C PYCR3 THBS1 GTSF1 XBP1 COL1A1 CDKN1A MEOX2 MMP13 LRRTM2 STOM LYNX1-SLURP2 H2BC11 SELPLG TMEM100 H2BC21 DDAH1 YPEL4 TRIM55 CD34 KLLN H2BC12 GASK1B SHMT2 TAGLN CDC42BPG CABYR TM4SF19 S100P CDH4 MTHFD2 LOC101059915 INPP5D TMC1 COL5A1 AKAP6 NAA11 ALDH1A2 FGR H2AC6 NECTIN4 HSPA4L TMEM150C LOC122319436 ANGPTL7 SCG5 TRIML2 CLUL1 TCHH SFRP1 TNFRSF10C ACTB NXT2 IFI6 PLCD4 SAMHD1 PLPP1 DCAF4L1 ECE1 DTL HHIPL2 CYSRT1 ELAPOR1 CTAG2 DPF3 ADM ASB5 FMO3 CHD9NB PCSK7 PTGDS MAGEA4 MX1 H2AC25 PROCR GLDC SAA1 AQP3 HLA-DMA SMCO4 MYO18B PIK3R3 VWA5A PTGES BCL2L11 PLCH2 KLHL21 ACACB KCNE3 H2BC18 FAM13C SEC24D ACP5 EIF4EBP1 TRIM22 ARMH1 FAXDC2 ALDH3A1 TLDC2 RIGI C12orf75 LYPLAL1 RRM2B DDB2 KIAA2012 MYOC EDA2R PNPLA7 ABAT CXCR6 GPX3 HERC5 AKR1B1 PAGE2 RPS6KA1 SDC1 PRXL2A EEF1AKMT4-ECE2 ARHGEF3 LGALS3BP GRB7 RTL3 DUSP4 CDKN2A SERPINB5 VNN2 VAMP8 SLC22A1 TM7SF3 DAZL H2BC5 IFIT1 OAS2 SCAMP5 CCDC69 LSMEM2 MAN1C1 PLD1 P2RX6 MSRB3 TUBA1B PTH2R ROBO4 DDR1 IL33 LY6D ODAD1 ABCC2 ADORA1 PBXIP1 VNN1 IL18 ACSL5 FGF5 C11orf71 C5orf34 COL9A2 CD14 PNP SLC12A8 CCNO UHRF1 KCTD15 KCNS1 CEBPG GRIP2 ZNF534 DPEP3 PYCR1 EME1 CCL28 CGNL1 HHAT MDM2 HEPACAM FYB1 TSPAN10 HES2 LOC128092250 SHANK2 ZIC4 STRA6 FGGY SLC25A22 MMP11 RFPL4B PERP NPR3 UGCG ISYNA1 FHAD1 TUBB6 SERPINA1 FSIP1 AK9 SERPIND1 IFI44L CCL5 H4C8 LCNL1 P3R3URF-PIK3R3 PSG1 FBXO2 CES3 PTCHD4 PATL2 CALM2 GREB1 APOE RNF44 CCDC136 MAGEB2 NQO1 LOC124904411 SLC37A2 SLC6A6 RBM47 SFN HACD4 AKR7A3 FAH SYN3 CCL13 DOCK3 RRAD CRTAM SLC16A4 P3H4 SLC7A11 FGL2 MPP3 FAM53A TSPYL6 H3C10 FAM187A RTP3 LAMB3 SERPINH1 CDC6 PLEKHS1 LYNX1 GNB1L TYRP1 IPO4 LY6E SPATA18 GPRASP1 IFRD2 ADAMTS2 SLC5A12 FER1L6 ASTN2 FBXO5 SESN1 CHI3L1 PECAM1 PLCL1 EXOC3L1 PSG9 FDXR VWCE SLC8A1 SSR3 H2AC11 NAALADL2 C4A MANF CALHM3 EDEM2 NUDT7

Column: Table_2.xlsx-analysis_DMSO_vs_DAC-Unnamed_3
Caption: Click here for additional data file
Genes (338): SERPINA1 SESN1 PSG9 STK17B TP53INP1 LYNX1 MANF CCDC69 ASB5 SERPIND1 GRIP2 NUDT7 LSMEM2 ABCC2 MX1 TRIM55 XKRX PBXIP1 PECAM1 VWCE DNER HSPA4L HCAR1 KCTD15 EXOC3L1 PLPP1 CYB561A3 HES2 XBP1 HSPA5 PTGES PTH2R MMP13 MMP11 DDB2 TPRG1 SPATA18 LRRTM2 ROBO4 H2BC12 CDC6 PNPLA7 ARHGEF3 TRIM22 EEF1AKMT4 PROCR AKR1B1 MAMLD1 SERPINH1 MSTO1 SMKR1 NAA11 PLD1 S100P IFI44L GPR153 ACP5 FGL2 NECTIN4 ECE1 ACSL5 FYB1 GPX3 NAALADL2 CALM2 TM4SF19 TCHH CDC42EP3 INPP5D TAGLN TUBB6 PTGDS ADM H3C10 C11orf71 CEBPG TRIML2 ADORA1 MAN1C1 VNN2 SYN3 SUGCT SLC22A1 SAMHD1 DDAH1 GASK1B LY6E VNN1 RTP3 FAM53A CGNL1 ACACB NPTXR TMC1 LYNX1-SLURP2 LY6D AKR7A3 CRTAM SHANK2 MEOX2 AKR1B10 KCNS1 CDKN2A CCDC136 THBS1 MYOC UHRF1 CD34 SLC16A4 RFPL4B H2AC11 C5orf34 ODAD1 RSAD2 SDF2L1 ZNF534 PLCD4 EPHX1 SEC24D CES3 STOM HACD4 RBM47 MAGEC1 RRAD IL13RA2 PAGE2 VAMP8 H4C8 DPEP3 IFRD2 SLC5A12 H2BC11 PRXL2A C4A RTL3 LAMB3 FANK1 NQO1 DDR1 PATL2 CSMD2 FER1L6 CDK2AP2 YPEL4 DOCK3 KIAA2012 NR3C1 ZNF610 GLDC CALHM3 ZIC4 CCNO DCAF4L1 CTAG2 VWA5A DAZL FTCD COTL1 PCSK7 NME1 GPRC5A EDEM2 CXCR6 CD14 ZNF560 SAA1 C12orf75 MPP3 H2AC25 H2BC5 ACER2 MSRB3 CTSL APOE LYPD3 EEF1AKMT4-ECE2 LYPLAL1 TMEM100 PYCR3 SERPINB5 TYROBP PSG1 DTL MDM2 NXT2 ADAMTS3 HHAT FGGY PIK3R3 CDC42BPG FMO3 MYO18B BCL2L11 PERP PAPLN PSG6 IFI6 H2AC6 MTHFD2 ART3 IFI27 PLEKHS1 CCL28 STRIP2 NPR3 ACTB APOL1 CHAC1 GDF15 CCBE1 SYNM TYRP1 AGRN CMPK2 SHMT2 MAGEB2 EIF4EBP1 COL5A1 FAXDC2 COL17A1 CLEC3B ASTN2 BTG2 TLDC2 AK9 ELAPOR1 IFI30 P3H4 LCNL1 FAM13C SCAMP5 PYCR1 ABAT ADAMTS14 UGCG FGF5 HERC6 ALDH1A2 TMEM150C TM7SF3 PTCHD4 AQP3 EME1 SRM SLC37A2 FHAD1 RNF44 CCL13 SELPLG FGR GREB1 ALDH3A1 GPRASP1 PAGE2B H2BC18 MAGEA4 FBXO2 TNFRSF10C HLA-DMA FAM187A CHI3L1 COL9A2 SLC12A8 OMG CSGALNACT1 KLHL21 FDXR GTSF1 CYSRT1 H2BC8 CLUL1 HHIPL2 CD36 TSPAN1 DIAPH3 COL1A1 FAH EDA2R DUSP4 ISG15 IL33 SCG5 SFN TUBA1B ADAMTS2 HEPACAM STRA6 ITGB4 SLC8A1 SFRP1 APOBEC3C OAS2 RRM2B P3R3URF-PIK3R3 TSPAN10 LGALS3BP SYTL1 HERC5 PNP IL18 LAMA4 SSR3 TIMP4 P2RX6 KLLN ARMH1 PLCH2 DPF3 IFIT1 CCL5 KCNE3 RPS6KA1 CABYR TXLNB CDKN2B CDKN1A H2BC21 SDC1 GRB7 GNB1L SMCO4 ISYNA1 FMR1NB IPO4 CDH4 ANGPTL7 AKAP6 TSPYL6 PLCL1 IFITM1 SLC6A6 TP53I3 SLC7A11 FBXO5 FSIP1 RIGI SLC25A22

Column: Table_2.xlsx-analysis_DMSO_vs_DAC-Unnamed_8
Caption: Click here for additional data file
Genes (336): H2AC11 CGNL1 OAS2 LRRTM2 H2BC11 IL13RA2 ODAD1 NXT2 SRM H3C10 TIMP4 ECE1 ACER2 CALHM3 H2BC12 TM7SF3 RRAD SCG5 KIAA2012 H2AC25 FGR FER1L6 PATL2 PROCR VWCE CDK2AP2 FYB1 RRM2B PLPP1 SYTL1 PAPLN MSRB3 MX1 SLC5A12 KCTD15 SAMHD1 TAGLN PNPLA7 STK17B ACSL5 FAM187A ACP5 TYRP1 DOCK3 ADAMTS2 LGALS3BP THBS1 CCNO H2BC21 EXOC3L1 H2AC6 HERC5 SYNM CHAC1 RPS6KA1 CCDC136 C11orf71 HERC6 SLC22A1 BTG2 NPR3 GPX3 KCNE3 P3R3URF-PIK3R3 TP53INP1 CDKN2A TP53I3 VNN1 SFN FMR1NB SUGCT LSMEM2 FAH MAMLD1 LYNX1 MAGEA4 AKAP6 SDC1 EDA2R PTGDS KCNS1 DTL CDC42BPG CYSRT1 PCSK7 SAA1 CALM2 IFIT1 VNN2 CLUL1 SHMT2 ARMH1 ZIC4 CCBE1 HES2 MANF TYROBP IFI30 CCL28 SESN1 CLEC3B MEOX2 NAALADL2 SEC24D CCL13 ARHGEF3 FGF5 CRTAM ANGPTL7 EME1 PBXIP1 FHAD1 CXCR6 PECAM1 GRB7 SERPIND1 HSPA4L MSTO1 PTCHD4 PYCR1 LY6D GDF15 CABYR FGL2 HHIPL2 ISG15 TNFRSF10C CD36 CDH4 MMP11 NECTIN4 SELPLG DDAH1 MMP13 LCNL1 ZNF534 XKRX DIAPH3 CES3 SPATA18 ADAMTS3 SSR3 PTGES TMC1 TRIM55 SMKR1 TCHH TUBA1B IFI27 EEF1AKMT4 INPP5D HLA-DMA NME1 LOC101059915 DNER HACD4 TSPAN1 ROBO4 SFRP1 LYPD3 COL5A1 CEBPG PAGE2 FANK1 ABCC2 AKR1B1 DCAF4L1 ABAT DDB2 GPR153 SDF2L1 SERPINA1 PLD1 GASK1B EEF1AKMT4-ECE2 PNP HEPACAM STRIP2 PTH2R CDC42EP3 SCAMP5 C5orf34 LYPLAL1 CTSL TXLNB RSAD2 DAZL TRIM22 TSPYL6 MPP3 CTAG2 MAGEC1 S100P GREB1 ELAPOR1 CD34 LAMB3 CDKN1A SLC8A1 DPEP3 SYN3 SMCO4 SLC37A2 P2RX6 ZNF610 SLC16A4 RIGI HHAT EIF4EBP1 KLLN IFI6 XBP1 PAGE2B ASB5 APOE VAMP8 IFITM1 DPF3 FGGY AKR7A3 HCAR1 SERPINB5 ADORA1 AKR1B10 MAGEB2 TMEM150C TRIML2 CSMD2 RTL3 RBM47 GTSF1 LY6E FAXDC2 FSIP1 TLDC2 VWA5A COTL1 IFRD2 MYO18B FBXO2 RTP3 TMEM100 H4C8 SLC12A8 TUBB6 BCL2L11 GPRASP1 RFPL4B CCDC69 PLEKHS1 FMO3 CDKN2B PLCH2 H2BC18 CSGALNACT1 MAN1C1 CD14 TSPAN10 MTHFD2 IFI44L GRIP2 COL1A1 P3H4 ADM FAM13C ZNF560 RNF44 NAA11 ISYNA1 UGCG COL17A1 SERPINH1 FTCD TM4SF19 ALDH3A1 C12orf75 ALDH1A2 ASTN2 FBXO5 H2BC8 ITGB4 LAMA4 CHI3L1 UHRF1 GPRC5A GNB1L CMPK2 ADAMTS14 STRA6 IL33 NPTXR TPRG1 AQP3 DUSP4 SHANK2 HSPA5 AK9 SLC25A22 PLCL1 PERP PRXL2A DDR1 CYB561A3 EPHX1 ACACB FDXR H2BC5 SLC7A11 GLDC ACTB NQO1 MDM2 PSG6 STOM APOBEC3C PYCR3 IL18 FAM53A APOL1 AGRN NR3C1 PSG9 PLCD4 IPO4 NUDT7 PIK3R3 MYOC COL9A2 CDC6 YPEL4 KLHL21 CCL5 SLC6A6 PSG1 LYNX1-SLURP2 ART3

Column: Table_2.xlsx-analysis_DMSO_Pg_vs_DAC_Pg-Unnamed_2
Caption: Click here for additional data file
Genes (372): LGALS3BP DDAH1 LAPTM5 SLC12A8 APOBEC3C CES3 P3R3URF-PIK3R3 TLDC2 IFI30 SERPINB5 GRIP2 BTBD8 SAA1 ARMH1 CALHM3 C11orf71 CCL8 EME1 TYRP1 PROCR LYNX1-SLURP2 FDXR HERC5 STATH OAS2 H2AC6 SSR3 SMCO4 LRRC17 HHIPL2 NXT2 CLEC3B DDB2 SCML2 RAP1GAP DPF3 CTAG2 LOC128092250 RPS6KA1 FAH CAVIN2 GASK1B H2AC11 IFI44L RNF44 CCDC136 SLC16A4 SAT1 H2AC25 GPR153 FBXO2 AGRN PAPLN TNFRSF10C SLC5A12 SCARA5 GDF15 ALDH1A2 IFRD2 IFI27 RABGGTB RRM2B ADM CCL28 PCSK7 TM7SF3 H2AC7 KCNE3 PLPP1 GNB3 TRIML2 H3C10 CDKN2A SDF2L1 H2BC8 LOC122319436 HSPA4L XKRX CSGALNACT1 ISYNA1 IPO4 CDCA7 ABCA7 FAM20A TSPAN10 ASTN2 LAMB3 SEC24D CCL13 POLB LOC127933115 NPR3 RAD51 ZNF185 KCNS1 UHRF1 H2BC11 FTCD TSPAN1 ACACB CEBPA ELAPOR1 PANO1 TRIM55 H2BC21 PTH2R TRANK1 BFSP1 GPX3 P3H4 PLCH2 MSTO1 MX1 CYP2S1 CDKL2 PRXL2A VNN1 SPANXC KIAA2012 LY6E STOM TYROBP ZNF610 CSMD2 EPHX1 CITED4 PSG9 ALDOC DCAF4L1 DRD4 TMEM150C NAALADL2 SGPP2 AKR1B1 MAN1C1 TMCC2 FSIP1 ISG15 RFLNB VWCE GREB1 FHAD1 CYSRT1 DNER JUP FMNL1 HERC6 VAMP8 DAZL CHD9NB MDM2 H2BC7 POLR1E ATAD3B ALDH3A1 RFPL4B ATAD3A CD36 FYB1 RNFT2 DLG3 STON1-GTF2A1L CCNO SPATA18 RTL3 ADAMTS2 FAXDC2 CSF3 RAG1 GLDC NAGS CDC6 HES2 PERP HLA-DMA DIPK1B H2BC5 COL9A2 MANF ABAT REEP2 SDC1 GTSF1 SRM SCG5 CROCC2 ANGPTL7 PBXIP1 PIK3R3 FGL2 PECAM1 LAMA4 STAMBPL1 P2RX6 MYEOV MAGEA4 FAM187A NKAPL PLA2G4C CDC42BPG ZNF560 H4C8 PIP ACP5 NECTIN4 ART3 TXLNB AKR7A3 S100P CRTAM NATD1 LSMEM2 OCIAD2 RALGPS2 MYOC CCL20 TMEM144 PYCR1 TAGLN ACSL5 KRT23 STON1 EIF4EBP1 NEDD4L MMP13 TP53INP1 TRAM1L1 CALM2 DTL TLE2 PSG1 SH3BP4 TNF IL33 SUV39H1 FGF5 C12orf75 CTSL COL5A1 ADAMTS14 H2BC18 PLCL1 SAA2 AK8 NAA11 ORAI3 H2AC20 SELPLG RSAD2 LYPD5 DPEP3 EVI2B ADAMTS3 CPM ASB5 SLC37A2 MOB3B FMO3 IL18 LY6D C4A IFITM1 MYO18B FER1L6 ROBO4 HSPA5 PFAS SAMHD1 RRAD NPTXR INPP5D EDA2R CHST2 IL1A ABCC2 BTG2 BCL2L11 HEPACAM MSRB3 AKAP6 CATSPERQ CD14 ACTB FMR1NB METTL1 SFN SYTL1 SNCA ROS1 SYNM TUBB6 SCARF1 MPP3 THBS1 CDK2AP2 PHETA2 SHMT2 CHI3L1 LYNX1 IL13RA2 MAGEC2 SUGCT ZNF540 TCHH CPT1C DUSP4 RBM47 CXCR6 AQP3 CDKN1A KCTD15 SLC22A1 PAGE2 STN1 MAGEC1 BBC3 SLC8A1 RERG PNMA5 PNP LGALS9 HACD4 CDH4 RIGI MAGEB2 H2BC12 NUDT7 RTP3 ITGB4 NQO1 PNPLA7 TSPYL6 VWA5A PLEKHS1 COL1A1 GPRC5A TNC STRA6 LIMK2 DIAPH3 LYPD3 SESN1 HHAT MMP11 APOL1 SERPINH1 CFAP299 CCDC69 ARHGAP27 TM4SF19 PLD1 EDEM2 SERPINA1 APOE SPINT1 TIMP4 SHANK2 ELF3 PYY LCNL1 CABYR DDR1 PAGE2B SERPIND1 LRRTM2 PTGDS IFI6 SFRP1 CCL5 EN2 CYB5R5 PTCHD4

Column: Table_2.xlsx-analysis_DMSO_Pg_vs_DAC_Pg-Unnamed_3
Caption: Click here for additional data file
Genes (367): ART3 PECAM1 P2RX6 SLC22A1 CAVIN2 H2BC7 THBS1 CLEC3B ADAMTS2 SSR3 LYPD3 VWCE GPR153 CDC42BPG KCNS1 FAM20A SLC37A2 PLCL1 S100P SDC1 PLA2G4C CTAG2 TYROBP SCARA5 HES2 TNC LSMEM2 ZNF540 SAA1 RTP3 TLE2 PERP FMNL1 RRAD KIAA2012 C11orf71 MMP13 BBC3 RABGGTB MYEOV AKR7A3 CCDC136 PLPP1 MMP11 PTCHD4 PIP DIPK1B PYY CES3 IFI6 EPHX1 CDKN2A PAPLN ZNF610 ADAMTS3 SAMHD1 IPO4 FBXO2 SFRP1 PSG9 IL33 CCL5 ELF3 AK8 IL18 LYNX1 PNP LRRTM2 TXLNB DTL IFI44L STAMBPL1 KCNE3 DDB2 STATH MDM2 FTCD SPINT1 DCAF4L1 EN2 EDEM2 LIMK2 PNPLA7 BTG2 P3R3URF-PIK3R3 AQP3 BCL2L11 POLB PSG1 VNN1 NAALADL2 HERC6 SEC24D VWA5A NATD1 SERPINA1 H2BC18 NECTIN4 H2AC25 GTSF1 DPF3 STN1 FGF5 CCL13 CYP2S1 FAXDC2 ARMH1 HHAT H2BC11 FER1L6 SNCA EME1 CYSRT1 TP53INP1 SHMT2 H2BC12 H3C10 LGALS9 NKAPL RALGPS2 NUDT7 MAGEC2 SFN PLCH2 PIK3R3 H2BC5 PNMA5 LY6D SYNM ZNF560 SUGCT CXCR6 SRM IL1A GPX3 CEBPA LYPD5 ACACB TSPAN10 TNF COL9A2 NPTXR ADAMTS14 ASTN2 IFI30 CSGALNACT1 SPANXC ROBO4 LY6E GRIP2 CCDC69 H2BC21 ISYNA1 TMCC2 BTBD8 TRIML2 COL5A1 LCNL1 COL1A1 TRAM1L1 DIAPH3 RERG NAGS FAM187A FAH PBXIP1 DPEP3 H2AC6 NQO1 ACP5 CCL28 CPM EVI2B H2BC8 GDF15 CD36 TLDC2 TYRP1 ATAD3A TM7SF3 GASK1B FGL2 PHETA2 SCML2 GREB1 SDF2L1 KCTD15 FHAD1 CSF3 SGPP2 SLC8A1 INPP5D H4C8 RNFT2 METTL1 LAMA4 ELAPOR1 LAMB3 EDA2R TAGLN CDC6 TCHH CALHM3 STRA6 MAGEB2 PYCR1 ACSL5 HSPA5 MAGEC1 MOB3B NAA11 OCIAD2 HEPACAM MX1 RPS6KA1 AKAP6 NPR3 H2AC20 GNB3 RSAD2 HERC5 ABCC2 SLC5A12 TSPYL6 SH3BP4 TRIM55 FDXR ATAD3B SAT1 UHRF1 SAA2 PLEKHS1 SYTL1 KRT23 SERPINH1 IL13RA2 CITED4 CDKN1A LGALS3BP C4A FSIP1 MAN1C1 TIMP4 DRD4 LYNX1-SLURP2 CHI3L1 IFI27 SPATA18 BFSP1 TMEM144 ADM TSPAN1 PRXL2A DDR1 ABCA7 STON1 AKR1B1 H2AC11 RAP1GAP SESN1 CRTAM PAGE2B POLR1E ROS1 DNER HSPA4L CCL8 MSRB3 CTSL CROCC2 STON1-GTF2A1L CDCA7 MSTO1 CPT1C CDH4 ISG15 DLG3 ZNF185 SELPLG APOBEC3C STOM RFPL4B NEDD4L CATSPERQ APOL1 CDK2AP2 TM4SF19 ASB5 SCARF1 RTL3 LRRC17 PAGE2 SERPINB5 DDAH1 RAG1 ALDH3A1 ALDOC ANGPTL7 DUSP4 ALDH1A2 CHST2 RRM2B PLD1 PCSK7 ARHGAP27 RNF44 SUV39H1 SLC16A4 TRANK1 CD14 RAD51 GPRC5A CCNO MANF PTH2R FMO3 AGRN ORAI3 SMCO4 MPP3 RFLNB MYOC MYO18B CDKL2 GLDC IFRD2 OAS2 HACD4 CALM2 H2AC7 REEP2 HLA-DMA SCG5 HHIPL2 SERPIND1 TUBB6 FYB1 LAPTM5 NXT2 JUP XKRX DAZL RIGI EIF4EBP1 MAGEA4 ABAT CFAP299 ITGB4 SHANK2 RBM47 APOE TNFRSF10C VAMP8 C12orf75 CCL20 IFITM1 TMEM150C PFAS PROCR SLC12A8 CABYR CSMD2 P3H4 ACTB PTGDS FMR1NB CYB5R5

Column: Table_2.xlsx-analysis_DMSO_Pg_vs_DAC_Pg-Unnamed_8
Caption: Click here for additional data file
Genes (366): TSPAN10 CSGALNACT1 NAA11 ART3 PBXIP1 HEPACAM VWA5A H2BC8 PNPLA7 STAMBPL1 VNN1 ITGB4 FER1L6 CPM H3C10 PFAS IL33 RSAD2 ELF3 ABAT CSMD2 NPR3 STON1-GTF2A1L MX1 SLC12A8 CCL13 CCL8 LIMK2 AKR7A3 STRA6 AQP3 ACP5 HSPA5 PLA2G4C SDF2L1 PLCH2 EVI2B H2AC25 STN1 ALDOC SERPINB5 CD14 CCDC136 MSTO1 TYROBP TAGLN SAT1 CTAG2 VWCE SERPINA1 SDC1 H2AC6 TMEM150C HERC5 CCL28 TRANK1 METTL1 GTSF1 KCNS1 PAGE2B LY6D LCNL1 GASK1B DDR1 H2AC11 H2AC20 SCML2 MAN1C1 ARHGAP27 EME1 IPO4 SLC37A2 MYO18B KCTD15 GREB1 TRIML2 PSG9 CDKL2 PRXL2A FMNL1 SAA2 AGRN PIP MAGEC2 MANF ANGPTL7 RAP1GAP TLE2 PIK3R3 GDF15 SLC22A1 SNCA PLD1 NUDT7 C12orf75 SSR3 CTSL RNFT2 STOM MMP13 CCL5 SHMT2 EPHX1 RBM47 H2BC21 RNF44 GNB3 C11orf71 CEBPA S100P ZNF540 FTCD INPP5D THBS1 POLB FSIP1 UHRF1 H4C8 MYEOV TXLNB TSPAN1 RTP3 CFAP299 RFLNB CLEC3B BTG2 CDK2AP2 SAA1 PLPP1 SPANXC IFI44L ISYNA1 H2BC11 SPINT1 NAALADL2 ABCA7 COL9A2 CDH4 IL18 SLC5A12 FMR1NB LGALS9 ISG15 PTCHD4 PANO1 CHST2 RABGGTB MYOC SEC24D ATAD3A H2AC7 CYP2S1 JUP ARMH1 BFSP1 PERP EN2 TNF ATAD3B ACACB NXT2 CYB5R5 SAMHD1 ACTB PNMA5 AKAP6 PNP PECAM1 DIAPH3 TM4SF19 TMEM144 HACD4 LSMEM2 NATD1 ADAMTS14 CABYR FAH ACSL5 TSPYL6 STON1 LYNX1 SMCO4 RPS6KA1 CES3 ALDH3A1 NKAPL MAGEB2 RALGPS2 LYPD3 CDC42BPG GPX3 RAD51 ASB5 ADAMTS2 DTL SELPLG GRIP2 BCL2L11 ZNF560 OAS2 ADAMTS3 P3R3URF-PIK3R3 FAM187A HES2 CYSRT1 PROCR PAPLN CALM2 TLDC2 CDKN2A NQO1 TP53INP1 POLR1E DAZL DDAH1 IFRD2 CITED4 TNFRSF10C PLCL1 MPP3 TYRP1 GPRC5A RRM2B CROCC2 CALHM3 TRAM1L1 EDA2R H2BC7 COL5A1 CCDC69 HHAT BTBD8 XKRX NECTIN4 ZNF610 SLC8A1 PYY LAMA4 PSG1 SPATA18 H2BC5 TCHH FGF5 ORAI3 CPT1C BBC3 MAGEA4 PCSK7 FMO3 STATH ROS1 SYTL1 TNC ZNF185 LRRTM2 EIF4EBP1 P2RX6 KRT23 DRD4 NEDD4L TMCC2 DLG3 SCARA5 APOE TRIM55 ADM CD36 ABCC2 LYPD5 LYNX1-SLURP2 SESN1 CDCA7 DPEP3 IFI27 PTGDS FBXO2 NPTXR RERG LY6E H2BC18 COL1A1 FYB1 CXCR6 LGALS3BP PYCR1 SFN PHETA2 HLA-DMA CSF3 MAGEC1 RIGI FAM20A KIAA2012 CATSPERQ DNER RAG1 APOBEC3C CCL20 ASTN2 CDC6 PLEKHS1 LRRC17 PAGE2 PTH2R SERPIND1 DCAF4L1 IFI6 KCNE3 ELAPOR1 FDXR H2BC12 IL1A DDB2 AK8 DIPK1B RFPL4B HERC6 ROBO4 SGPP2 RTL3 HSPA4L IFI30 GLDC MOB3B ALDH1A2 P3H4 REEP2 CDKN1A SYNM TM7SF3 VAMP8 SCARF1 TUBB6 SHANK2 FAXDC2 FHAD1 SH3BP4 SRM MMP11 LAPTM5 FGL2 SFRP1 CAVIN2 NAGS IL13RA2 SERPINH1 SCG5 CRTAM MDM2 CCNO SLC16A4 SUGCT IFITM1 GPR153 AKR1B1 SUV39H1 DUSP4 HHIPL2 LAMB3 OCIAD2 TIMP4 DPF3 RRAD APOL1 CHI3L1 MSRB3
